Paper: PMC3443541
Gene lists read by software from the paper's tables and supplementary files (Rummagene). Names were converted to human gene symbols, whatever the organism studied; row order is not kept.

Column: NIHMS375237-supplement-Supp2.xls-fold15_pvalue_IL17LYMPHOCYTESML-SYMBOL
Caption: expressed by the IL-17-lymphocytes (Figure 2b). A complete list of these genes is presented (**Supplementary Table 1**)
Genes (876): AASDHPPT ABCE1 ABI1 ABLIM1 ABTB2 ACSL4 ACSL5 ACTB ACTN1 ACTR3 ADGRG5 ADIPOR1 ADNP ADSS2 AFF4 AFTPH AHNAK AKIRIN1 ALG2 AMY1B AMY1C ANAPC5 ANG ANGPTL6 ANKRD17 ANKS3 ANXA7 AP2S1 APEH APH1A APPL2 APRT ARCN1 ARF4 ARF5 ARFGEF1 ARHGDIB ARHGEF2 ARID2 ARID5A ARID5B ARL13B ARL2 ARL6IP1 ARL6IP4 ASB2 ASF1B ASPHD2 ATAD1 ATF4 ATF5 ATG3 ATP11B ATP13A1 ATP1A1 ATP1B3 ATP5F1D ATP5IF1 ATP5MF ATP5MG ATP6V0A1 ATP6V1B2 ATP6V1E1 ATXN7L3 AURKA AURKB AZIN1 B4GALT5 BACH2 BAZ1A BCAR3 BCL2 BCL2L1 BCLAF1 BEX4 BIK BIRC5 BMP2 BMPR2 BOLA2 BRI3BP BRPF3 BST2 BTBD7 BTF3L4 BTG2 BTG3 BUD23 BUD31 C2CD4B CALM3 CAPZA2 CAPZB CARM1 CASC3 CCDC47 CCL1 CCL20 CCL22 CCM2 CCNB2 CCND2 CCNDBP1 CCNH CCNI CCNL1 CCNT2 CCNY CCR7 CCSER2 CCT3 CD1E CD24 CD44 CD46 CD47 CD52 CD70 CD82 CDC20 CDCA5 CDK2AP1 CENPM CHAMP1 CHCHD10 CHD1 CHM CHMP2A CHMP4B CHMP6 CIB1 CIRBP CKB CKLF CKS1B CKS2 CLCF1 CLDND1 CLIC1 CLINT1 CLPP CLPTM1 CMTM6 CNBP CNOT4 CNPY2 COA4 COASY COLQ COMMD1 COMMD3 COPE COTL1 COX17 COX5B COX7B CR2 CRADD CREB3L2 CREBBP CRIP1 CSE1L CSF2 CSGALNACT2 CSNK1E CSNK2A3 CSTF3 CTCFL CTNNA1 CTSB CUTA CWF19L2 CXCL13 CXCR4 CXCR5 CYB5D1 CYCS CYP1B1 CYTIP DAZAP2 DBI DCAF11 DCAF7 DDT DDX17 DDX18 DDX20 DDX21 DDX27 DDX3X DDX5 DECR1 DENND5A DFFA DGCR6 DHX15 DHX30 DHX36 DIAPH1 DIAPH3 DIP2B DIPK1A DKC1 DLL1 DLL3 DMAP1 DNMT3L DOCK10 DOP1B DPCD DUS2 DYNLL1 E2F3 EAF1 EBF1 ECHS1 EED EEF1B2 EEF1E1 EEIG1 EIF1B EIF2B5 EIF2S3 EIF3J EIF4A1 EIF4B EIF4E3 EIF4G2 ELF1 ELL2 ELOB ELOVL5 ENOPH1 ENPP4 EP400 ERF ERH ERICH1 ESD ETF1 ETFB EVI5 EXOC1 EXOSC1 EXOSC3 EXOSC4 FABP5 FAHD2B FAM133B FAM168B FAM20B FAM89A FASLG FAU FBXO11 FBXO21 FBXO28 FBXO30 FBXO5 FBXW2 FCAR FCRL3 FNBP1 FNBP1L FNDC3A FOXJ3 FOXO1 FSCN1 FYCO1 G3BP2 GABARAPL1 GADD45G GAR1 GATAD2A GEM GFI1 GINS2 GLB1 GLO1 GLRX5 GLS GLYR1 GMFG GMPPB GNA12 GNA13 GNAI2 GNG2 GNPDA2 GOLPH3 GPI GPKOW GPN2 GPR132 GPR18 GPS1 GPX8 GRAMD1A GRPEL1 GTF2H5 GTF3C6 GUK1 H2AC18 H2AC19 H2AC20 H2AJ H3-3A H4C12 H4C3 HACD2 HACD4 HAUS2 HAUS8 HBP1 HDAC9 HELQ HERPUD1 HFE HIC2 HINT1 HINT2 HLA-DRA HMGA1 HNRNPA1 HNRNPA2B1 HNRNPA3 HNRNPAB HNRNPH1 HNRNPH2 HNRNPH3 HNRNPK HNRNPR HNRNPU HPCAL1 HSCB HSD17B8 IARS2 ICA1 ICAM1 ID2 ID3 IER2 IER5 IFI27L2 IFNGR1 IGF2BP3 IL17F IL22 IL3 ILF3 INCENP ING1 INSIG2 IPO7 IRAG2 IRAK1BP1 IRF2BP2 ITGAL ITGB7 ITK ITPR1 IVNS1ABP JADE3 JAM2 JAM3 JAZF1 JMJD1C JUN KATNA1 KBTBD2 KBTBD8 KDM7A KHSRP KIF22 KIF2C KIF3B KIFC1 KLF2 KLHDC9 KLHL20 KLHL24 KLHL29 KLHL5 KLHL9 KRAS LACTB LAG3 LAMP3 LAMTOR2 LASP1 LAT2 LEMD3 LFNG LGALS1 LIMS1 LMBRD1 LMNA LMO4 LNPEP LONRF1 LPIN1 LPXN LRIG1 LRRC8C LSM2 LSM5 LSM7 LTN1 LUC7L LUC7L3 LYSMD2 MAFF MAFG MANF MAP2K4 MAP4K1 MAP7D1 MAPRE1 MARS2 MAT2B MATR3 MBIP MCM3AP MDH1 MDH2 MEX3C MGST3 MIER1 MIF MMD MMP7 MOB3C MOB4 MORF4L1 MRPL17 MRPL2 MRPL22 MRPL23 MRPL24 MRPL33 MRPL34 MRPL41 MRPS11 MRPS12 MRPS18A MRTO4 MSANTD4 MT1A MT1E MT1G MT2A MTDH MTFP1 MTHFD1L MTMR6 MTPN MUC1 MYC MYL6B MYLIP MYO1G MYO3B NAA10 NAA15 NAA50 NABP1 NAE1 NAP1L1 NAV2 NBN NCAPH2 NCLN NCOA3 NCOA4 NDEL1 NDUFA1 NDUFA11 NDUFA13 NDUFA7 NDUFB11 NDUFB2 NDUFB3 NDUFB6 NDUFS7 NDUFV1 NECAP1 NEDD8 NEK2 NELFE NEMP1 NEURL3 NFE2L2 NFKB1 NFKBIB NFKBIZ NFX1 NGLY1 NIF3L1 NIN NOL8 NONO NPTN NR3C1 NR4A3 NSF NTRK1 NUCLEOLIN NUDT2 NUDT21 NUDT5 NUFIP1 NUP153 ORC1 OTUD4 OXR1 OXSR1 PA2G4 PABPC1 PABPN1 PAFAH1B3 PAG1 PAM16 PANX1 PAPOLA PATL1 PAXIP1 PC PCNP PDE9A PDGFA PELI1 PFDN5 PFN1 PGAP1 PGM3 PHC1 PHLDA1 PHPT1 PIAS1 PIK3R1 PITPNB PJA2 PLA2G2D PLEK PLEKHN1 PLIN2 PLK3 PLPP3 PLRG1 PMEPA1 PNN POGK POLDIP3 POLG POLR1D POLR1H POLR2F POLR2G POLR2H POLR2I POTEF PPHLN1 PPP1CB PPP1R14B PPP2CA PPP2R2D PPP3R1 PRKAR1A PRKX PRMT1 PRMT3 PRNP PRPS1 PRRC2C PSMA6 PSMB10 PSMB3 PSMB4 PSMB6 PSMC1 PSMC2 PSMC6 PSMD12 PSMD2 PSME2 PSMG4 PTAR1 PTBP2 PTBP3 PTCHD1 PTGES2 PTOV1 PTP4A2 PTPN11 PTPN2 PTPN6 PTTG1 QSOX2 RAB10 RAB11FIP2 RAB22A RAB24 RAB35 RAB3GAP2 RAB7B RAB8B RAD51 RAMAC RANBP6 RAPGEF2 RAPGEF5 RASA1 RASSF3 RAX2 RBBP6 RBM12 RBM22 RBM3 RBM4B RBM5 RBPJ RDH14 REPIN1 RETREG1 REV1 RFX5 RFXANK RHBDD3 RHOC RHOT2 RIOK3 RNF103 RNF145 RNF180 RNF181 RNF19A RNF38 ROMO1 RORC RPF1 RPL10A RPL13A RPL19 RPL21 RPL22 RPL26 RPL30 RPL31 RPL37A RPL39 RPL41 RPL7 RPL7A RPL9 RPS15 RPS15A RPS19BP1 RPS26 RPS27 RPS27A RPS4X RPS5 RPS6KA1 RPS6KA3 RPS6KB1 RPS8 RRAD RRM1 RRS1 RSBN1 RWDD2A S100A6 SAMSN1 SAR1A SCAP SCYL1 SCYL2 SDCBP SDF2L1 SEC61A1 SECISBP2 SECISBP2L SEH1L SEL1L3 SELENOT SELENOW SERF2 SERINC3 SERPINB1 SET SETDB2 SF3A3 SFT2D2 SGK1 SGSH SH2B3 SH3KBP1 SIRT1 SIVA1 SLAMF6 SLC12A2 SLC25A3 SLC25A39 SLC25A43 SLC2A1 SLC2A14 SLC38A1 SLC39A3 SLC3A2 SLC43A3 SLC4A7 SMAD4 SMAP2 SMARCC1 SMG1 SMS SND1 SNRK SNRNP25 SNRPC SNTB2 SNX2 SNX4 SP4 SPAG9 SPEN SPN SPRY1 SPRYD4 SPTY2D1 SQSTM1 SRM SRSF4 SRSF5 SRSF6 SS18 SSR1 SSR4 STARD8 STAT3 STAT5B STAT6 STK24 SUB1 SUMO3 SVIL SYPL1 TAF15 TAF5L TANK TAPT1 TBXA2R TDG TENT5C TFB1M TGFBR2 TGIF1 THAP12 TIA1 TIMM10B TIMM23 TIMP1 TLE4 TM9SF3 TMBIM4 TMED5 TMED7 TMEM131 TMEM183A TMEM219 TMEM41B TMOD2 TMPRSS7 TMSB10 TNF TNFRSF12A TNFRSF4 TNFSF11 TNIP1 TNPO1 TNS3 TOMM70 TOP2A TOR1AIP1 TPI1 TRABD TRAPPC10 TRAPPC5 TRIM22 TRIM24 TRIM9 TRMT11 TROAP TSC22D2 TSPAN3 TSPAN9 TSSC4 TTPAL TUBB TULP4 TUT4 TWF2 TXN TXNRD1 TYMS TYW1B U2AF2 UBAP1 UBB UBE2C UBE2D3 UBE2L6 UBE2N UBE2O UBL5 UBQLN1 UBQLN2 UBR4 UHRF2 UPP1 UQCRC1 USP12 USP15 USP37 UTP4 UXT VAMP5 VAMP7 VAMP8 VAV3 VPS16 VPS26B WAC WAPL WASHC3 WDR26 WDR33 WDR74 WDR75 WSB1 WTAP XBP1 YIF1A YME1L1 YTHDC1 YTHDF1 YWHAZ ZBED5 ZBTB10 ZC3H7A ZC3HAV1 ZEB2 ZFAND5 ZFAND6 ZFC3H1 ZFYVE21 ZMAT2 ZMIZ1 ZMYND11 ZNF142 ZNF146 ZNF22 ZNF223 ZNF280C ZNF483 ZNF518B ZNF548 ZNF557 ZNF563 ZNF593 ZNF598 ZNF614 ZNF644 ZNHIT1 ZRANB2 ZZZ3

Column: NIHMS375237-supplement-Supp3.xls-fold15_pvalue_CD103CD11cminDCML-SYMBOL
Caption: when we compared CD103+ to CD103− DCs (a complete list of genes available in **Supplementary Table 2**)
Genes (873): AARSD1 ABL1 ABLIM1 ABRAXAS2 ACADVL ACIN1 ACLY ACOT9 ACSL4 ACTR6 ACTRT3 ADCY7 ADD1 ADIPOR1 ADNP ADNP2 AFF4 AFG3L2 AHNAK AK3 AKAP13 AKAP8 AKIRIN2 AKR1A1 ALG13 ALG6 ALKBH2 ALKBH3 AMD1 AMFR AMMECR1 AMMECR1L AMY2A AMZ2 ANAPC1 ANAPC10 ANAPC11 ANGEL1 ANKHD1 ANKIB1 ANKRA2 ANKRD22 ANKRD46 ANKRD49 AP3S2 APBB1IP APEH APEX1 APOE APPL1 ARAP2 ARF1 ARF5 ARG2 ARHGAP33 ARHGAP9 ARHGEF18 ARHGEF2 ARHGEF7 ARID1A ARID4A ARID4B ARID5B ARL4C ASAP1 ASH2L ASMTL ATF5 ATOSA ATOX1 ATP11B ATP1A1 ATP23 ATP5F1A ATP5MF ATP6V0A1 ATP6V0E2 ATP6V1D ATP6V1H ATXN1L ATXN3 AURKA AXIN2 B3GALT4 BAG4 BAGE5 BAX BCCIP BCL11B BCL2A1 BCL2L1 BCL2L12 BEX2 BEX3 BICRA BIN1 BIRC3 BIRC5 BLOC1S4 BMP2K BMS1 BOD1 BRAF BRD10 BRD7 BRD9 BRMS1 BRWD3 BTF3L4 BTG3 BTN2A1 BUD13 BUD23 BYSL BZW2 C1GALT1C1 CAMK1D CAMK2G CAPZA2 CAPZB CARM1 CARS1 CAST CBX4 CCL17 CCL22 CCM2 CCNB2 CCPG1 CCR4 CCSER2 CCT2 CCT4 CD151 CD37 CD47 CD80 CD86 CD99 CDC123 CDC16 CDC42 CDCA3 CDK11A CDK19 CDK5R1 CDK5RAP3 CDKN2AIP CDKN2D CEBPA CFDP1 CHD4 CHI3L2 CHMP6 CHN2 CHST15 CHURC1 CIRBP CISD1 CKB CKS1B CLN5 CLPX CNOT4 CNOT9 COA4 COLQ COMMD1 COPS4 COPS7A COQ10B COQ9 CORO6 COX17 COX7B CPEB2 CPEB3 CREG1 CRELD1 CRK CRKL CRLS1 CRTC3 CSNK2A2 CSNK2A3 CSRP1 CSTF3 CTDSP2 CTPS1 CTSL CWF19L2 CXCR4 CXXC5 CYB561A3 CYB5A CYB5R1 CYBRD1 CYRIB DARS1 DAZAP1 DBI DBT DCAF13 DCAF7 DCAKD DCUN1D5 DDRGK1 DDX1 DDX18 DDX3X DDX41 DDX5 DEDD2 DENND3 DERL2 DGKA DHPS DHX15 DHX30 DIABLO DIP2A DIP2C DKC1 DLGAP4 DLL3 DNAJA4 DNAJC24 DNAJC27 DNAL4 DNM1L DNTTIP1 DPEP2 DPM1 DPM3 DPP7 DPP9 DUS3L DUSP2 DUSP3 DUSP8 DYNC1LI2 DYNLL1 DYNLRB2 DYRK2 EBI3 EFCAB14 EFNB2 EGR2 EHBP1 EID2 EIF1 EIF2B3 EIF3B EIF4H EIF5A ELAVL1 ELK1 ELL2 ELOB ELOC EMC1 EMG1 EPRS1 ERAP2 ERCC3 ERGIC1 ERI3 ERN1 ERO1A ETFA ETFB EWSR1 EZH2 FADD FAM131A FAM135A FAM156A FAM156B FAM168B FAM53A FAM89A FAM91A1 FBXL18 FBXO33 FBXW7 FCGBP FEM1B FEZ1 FHIP2A FHOD1 FLT3LG FNDC3B FOXN2 FOXO3 FOXO4 FRYL FSCN1 FXR1 FXYD5 G3BP2 GAB3 GADD45G GALT GATA3 GDPD3 GLG1 GLIPR2 GLYR1 GMDS GMPPB GNA13 GNAS GNG5 GNG7 GORASP2 GPC2 GPN1 GPN2 GPN3 GPR162 GPRIN3 GPX1 GRAMD1B GRAMD4 GRPEL1 GSDMB GTF2E2 GTF2H5 H1-3 H1-5 H2AC12 H4C15 HACD3 HACL1 HADH HADHB HDAC2 HEATR6 HECTD1 HERPUD1 HIC2 HINT3 HIPK1 HLA-A HM13 HMG20B HMGCS1 HMGN2 HNRNPAB HNRNPDL HNRNPK HNRNPR HNRNPUL1 HOOK1 HPCAL1 HSD17B11 HSD17B8 HSP90AA1 HSPA9 HTRA2 HTT HYAL3 IDO2 IDS IFT88 IL15 IL4R IL6 IMPA2 ING3 INO80C INPP5D INSIG1 INSIG2 INTS4 INTS6L IPO11 IRAK1BP1 IRF2BP2 IRF3 ITK ITM2B ITPA ITSN1 JAK1 JMJD1C JPT1 JUNB KBTBD2 KBTBD8 KCNK6 KCTD5 KDM2A KDM2B KDM7A KHDRBS3 KIAA1191 KIAA1671 KIF5B KIFC1 KLC1 KLHL15 KLHL22 KLHL3 KLHL36 KLHL42 KMT2E KMT5A LACTB LAMP3 LAPTM5 LARP7 LDLRAP1 LEMD2 LMNA LOC728743 LPAR2 LPAR6 LRRCC1 LRRFIP2 LTB LTBP3 LUC7L LXN LYSMD2 MACROH2A1 MADD MAP2K4 MAP3K7 MAPKAPK2 MAPKAPK3 MARCKS MBTPS1 MDP1 MED26 MED31 MED8 MEF2D MELK METTL13 MFN2 MGA MGAT4A MID2 MIF MLLT10 MMP7 MPRIP MPZL3 MRPL2 MRPL21 MRPL22 MRPL33 MRPL41 MRPL53 MRPS10 MRPS16 MRPS26 MRPS30 MRPS9 MRTO4 MTHFD1L MTHFS MUL1 MVB12A MYL6B MYL9 MYLIP NAA30 NAMPT NAPB NASP NAV2 NCAPH2 NCKAP1L NCSTN NDEL1 NDUFA1 NDUFA13 NDUFA3 NDUFA7 NDUFAB1 NDUFB3 NECAP1 NELFCD NEMP1 NET1 NFAT5 NFATC3 NFIA NFX1 NGDN NIBAN1 NISCH NKTR NME1 NME3 NOXA1 NPC2 NPEPL1 NR4A2 NRIP3 NSFL1C NSL1 NSMCE4A NSUN4 NTMT1 NUCLEOLIN NUDT9 NUMB NUP50 NUP88 NUSAP1 NXT1 ODC1 ODF2 OLFM1 OMA1 ORC2 OSBPL1A P2RX4 PABPC1 PAG1 PALLD PANK2 PARP3 PARP6 PCID2 PCNX1 PDE4A PDE9A PDHB PDK1 PDLIM7 PDS5A PER2 PEX7 PFDN1 PGD PGGHG PGLS PHF20L1 PHF21A PHF3 PIAS1 PIAS2 PIGC PIGO PIH1D1 PIK3R1 PIN1 PIP4P1 PKIA PLCL2 PLEC PLEKHA2 PLEKHA3 PLEKHN1 PLPBP PML PNISR POLR1C POLR1H POLR3A POLR3C POLR3E POMT1 PPP1CA PPP1R3F PPP6C PRDM10 PRDX5 PRKCB PRKX PRNP PROS1 PRPF31 PRPF4 PRRC2C PSMA2 PSMA4 PSMA6 PSMC1 PSMD4 PSME1 PSMF1 PSMG4 PSPC1 PUS1 PUS3 QRICH1 QSOX2 RAB11FIP2 RAB11FIP5 RAB1A RAB24 RAB2B RAD51C RALA RAMP1 RASD1 RBL2 RBM15 RBM17 RBM18 RBM23 RBM39 RCE1 RELB RETREG1 REXO4 RFTN1 RFXANK RGL1 RILPL2 RIMS3 RING1 RNASE4 RNF115 RNF149 RNF181 RNF40 RNGTT ROMO1 RPA2 RPIA RPL22 RPL23 RPL27A RPL32 RPRD1A RPS11 RPS25 RPS27A RPS3 RPS4Y2 RPS6KB1 RREB1 RTN4IP1 RWDD2A RXRB S100PBP SAAL1 SAMSN1 SCAF11 SCAMP1 SCAP SCAPER SCG5 SDF2 SEC16A SEC24C SEC31A SEC61A2 SELENOT SELPLG SERBP1 SERINC3 SERTAD3 SETD2 SETDB2 SF3B1 SGSH SH2D3C SH3BGRL3 SH3KBP1 SH3PXD2A SHLD2 SIAH1 SIDT2 SIK1 SIK3 SIL1 SLAMF6 SLBP SLC12A9 SLC15A4 SLC20A1 SLC25A14 SLC25A22 SLC25A3 SLC25A38 SLC25A4 SLC25A43 SLC2A3 SLC30A3 SLC30A7 SLC35D2 SLC39A3 SLC44A2 SLC45A4 SLC49A4 SLC66A2 SLC7A5 SLF2 SMPD2 SMU1 SNRK SNRNP40 SNRNP70 SOCS2 SON SORL1 SP3 SPATS2 SPECC1 SPEN SPNS1 SRGAP3 SRP54 SRSF8 SSBP2 SSH2 SSR1 SSR2 ST6GALNAC6 STAMBPL1 STAT5A STAU1 STK10 STK40 STOM STX16 STX2 SULF2 SULT1A1 SUPT16H SUPT4H1 SURF1 SUSD6 SYCE1L SYNCRIP SYPL1 TAF15 TAF1C TAPBP TAPT1 TBP TBPL1 TCAP TCEAL8 TCERG1 TCF20 TCF25 TCL1B TCP1 TENT5C TFB1M TGFBR2 TGIF2 TGM2 THAP12 THYN1 TIAM1 TIMCC TIMM17B TIMM23 TLE4 TLR10 TMBIM4 TMEM126B TMEM170A TMEM185B TMEM203 TMEM214 TMEM41B TMEM42 TMEM69 TNFRSF10A TNFSF14 TNK2 TNRC6B TOB1 TOM1 TOMM34 TOMM70 TOP1MT TOX TP53I13 TPD52L2 TRAPPC2 TRAPPC8 TRERF1 TRIM24 TRIM33 TRIM38 TRIM4 TRIM9 TRRAP TSC22D3 TSPAN14 TSPO TSPYL2 TTC5 TUBA1C TUFM TUT4 TUT7 TXNDC12 TXNDC17 U2AF1 UBAC2 UBE2B UBE2F UBE2H UBE2L3 UBL3 UBP1 UBQLN2 UCKL1 UFC1 UGGT1 UHRF2 UIMC1 ULK1 UNC119 UNC50 UPF1 UPF2 UQCC1 USP11 UTP11 VAMP1 VAMP4 VARS1 VAV2 VCP VEZF1 VPS13C VPS33B VRK1 WAS WDR12 WDSUB1 WHAMM WHR1 WRAP73 WRN WWC1 XPO7 YIF1A ZBED5 ZBTB32 ZBTB42 ZBTB43 ZCCHC14 ZCCHC17 ZDHHC11 ZDHHC23 ZDHHC6 ZFAND6 ZFC3H1 ZFP36L1 ZMYM3 ZMYM4 ZMYND8 ZNF148 ZNF182 ZNF219 ZNF248 ZNF26 ZNF331 ZNF384 ZNF395 ZNF410 ZNF532 ZNF564 ZNF609 ZNF614 ZNF668 ZNF706 ZSWIM1 ZYG11B
